Source: Rummagene, which extracts columns of genes from supplementary tables. Genes are given as human symbols even where the study used another organism, and not in the table's order.

Genes (23): ARL6IP4, AZIN1, CASP8, CD6, COG3, COPA, DGKA, EIF2B5, EIF4EBP2, GK5, ITK, KLRD1, PDCD7, PRPF3, RBM39, SFMBT2, SON, SP140L, STAT3, TCIRG1, UBXN4, ZNF160, ZNF397
Column: 13059_2019_1651_MOESM7_ESM.xlsx-Hypoxia-gene
Caption: RNA editing events in NK cells is minimal or absent. Stem-loop filtering step retains 3**7**  Table S6. A>I RNA editing events in RADAR database that are induced by hypoxia in NK cells. (XLSX 11 kb)

Genes (60): APC, BCL9L, BIN2, BRWD3, C12orf57, C2CD5, CDC34, CERS4, CHMP4B, DENND1A, EIF3I, FAM89B, FTO, GOLGA5, GPBP1, HADHA, HELB, HSD17B10, INO80D, LETMD1, LIM2, LNPK, MAPK1, MBNL1, MORC2, MYO1F, MZT2A, MZT2B, NAMPT, NBPF10, NBPF8, NCOR2, NSUN5, NUTM2B, PABPC4, PHB2, PIGK, POM121, POM121C, PRAF2, RFX7, RPL10A, RPL18A, RPL23A, RPS16, RPS2, RSL24D1, SAMD9, SBF2, SF3A1, SPIDR, SRGAP2C, TCF20, TFDP2, TM7SF3, TUFM, UBE2L3, UBL7, UBXN2A, ZNF683
Column: 13059_2019_1651_MOESM8_ESM.xlsx-RNAeditingEvents_VEP_conservat-Gene
Caption: by at least two of the three softwares (Table 1 and see Additional file **8**)  Table S7. Evolutionary conservation analysis of all non-synonymous C>U RNA editing sites. (XLSX 18 kb)

Genes (9): APC, ASAH1, CERS4, CSTB, FAM89B, NSUN5, PABPC4, RNPS1, RPS16
Column: 13059_2019_1651_MOESM6_ESM.xlsx-StemLoop_and_A3A_overlap-Gene
Caption: (Additional file 5: Table S4) than those in the 293T/A3A overexpression system (Additional file **6**)  Table S5. C>U RNA editing events shared between NK cells and 293T/APOBEC3A, and NK cells, 293T/APOBEC3A and 293T/APOBEC3G overexpression systems. (XLSX 14 kb)

Genes (232): ACTG1, ADGRE5, AEBP2, AGAP4, AKT3, ALAD, AMBRA1, ANKRD36B, ANKRD36C, APC, ARB2A, ARL6IP4, ASAH1, AZIN1, BCL9L, BIN2, BMS1, BRWD3, BTN3A2, C12orf57, C2CD5, C5orf34, CA11, CCL4L2, CCT5, CD6, CDC34, CENATAC, CERS4, CHMP4B, CNOT9, COG3, COPA, CSTB, CTAGE15, CTDP1, CTSW, CYBA, DCTN2, DDAH2, DDT, DENND1A, DGKA, DGKZ, DHFR2, DLGAP4, DNAJA3, DND1, DNM2, EIF2B5, EIF3I, EPB41, FAM185A, FAM89B, FBL, FCGBP, FLNA, FLNB, FRG1, FTO, GALK2, GALNT1, GAS7, GK5, GOLGA5, GOLGA6L9, GOLGA8A, GOLGA8B, GOLGA8J, GOLGA8N, GOLGA8O, GOLGA8R, GOLGA8T, GON4L, GPBP1, GPI, GTF2H2, GTF2IRD2B, H3C13, HADHA, HELB, HERC2, HFE, HIVEP2, HLA-C, HLA-DPB1, HSD17B10, HSPA1A, HSPA1B, INO80D, ITK, KANSL1, KDM8, KIAA2013, KIR2DL3, KIR3DL1, KLF13, LETMD1, LIM2, LIMK1, LNPK, LRRC37A, MAPK1, MBD5, MBNL1, MED13L, MIGA1, MORC2, MRPS27, MYO1F, MZT2A, MZT2B, NAB1, NAMPT, NBPF1, NBPF10, NBPF12, NBPF15, NBPF20, NBPF8, NBPF9, NCOR2, NPIPA1, NPIPA5, NPIPB3, NPIPB4, NPIPB5, NSF, NSMF, NSUN5, NUP62, NUTM2A, NUTM2B, PABPC4, PARG, PARP10, PDCD7, PHB2, PHF19, PIGK, PKD1, PLEKHA6, PLEKHM1, PNRC1, POLR2J2, POLR2J3, POM121, POM121C, POMZP3, PPP2R5A, PRAF2, PRPF3, PRPF8, PSIP1, PSMB10, PSMC4, PSME1, QPCTL, RAP1B, RASA3, RBM39, RERE, REXO4, RFX7, RGPD3, RHOT1, RIPOR2, RNF213, RNPS1, RPL10A, RPL18A, RPL23A, RPS16, RPS17, RPS2, RPS25, RSL24D1, RUMY4, RWDD1, RXRB, S100A4, SAMD9, SBF2, SF3A1, SFMBT2, SKP1, SLC25A5, SMG1, SMN1, SNX25, SON, SP140L, SPDYE1, SPDYE6, SPDYE8, SPIDR, SRGAP2B, SRGAP2C, STAT3, STAT5A, SUFU, SYNE2, TCF20, TCIRG1, TEP1, TFDP2, THEMIS2, TIMM23, TM7SF3, TRIM37, TTC3, TUBGCP2, TUFM, UBA1, UBE2L3, UBL7, UBXN2A, UBXN4, WDR44, WDR47, YEATS2, ZDHHC3, ZNF160, ZNF253, ZNF394, ZNF397, ZNF480, ZNF595, ZNF683, ZNF701, ZNG1A, ZNG1B
Column: 13059_2019_1651_MOESM2_ESM.xlsx-NK_Hyp-Gene
Caption: frequency in any sample and overrepresented in the hypoxia or normoxia group (Additional file **2**)  Table S1. C>U RNA editing events after the first filter (FDR < 0.05). These events were present at least 5% frequency in any sample and overrepresented in the hypoxia or normoxia group. (XLSX 286 kb)

Genes (101): ACTG1, ADGRE5, AEBP2, ALAD, APC, ASAH1, BCL9L, BIN2, BRWD3, C12orf57, C2CD5, CCT5, CDC34, CERS4, CHMP4B, CNOT9, CSTB, DCTN2, DDAH2, DDT, DENND1A, DGKZ, DHFR2, DLGAP4, DNM2, EIF3I, FAM89B, FBL, FTO, GALK2, GAS7, GOLGA5, GPBP1, GPI, HADHA, HELB, HIVEP2, HSD17B10, INO80D, KDM8, LETMD1, LIM2, LIMK1, LNPK, MAPK1, MBD5, MBNL1, MORC2, MRPS27, MYO1F, MZT2A, MZT2B, NAB1, NAMPT, NBPF10, NBPF8, NCOR2, NPIPB5, NSUN5, NUP62, NUTM2B, PABPC4, PHB2, PHF19, PIGK, PNRC1, POM121, POM121C, PRAF2, PSIP1, PSMB10, PSME1, RFX7, RNF213, RNPS1, RPL10A, RPL18A, RPL23A, RPS16, RPS2, RPS25, RSL24D1, S100A4, SAMD9, SBF2, SF3A1, SKP1, SLC25A5, SPIDR, SRGAP2C, TCF20, TEP1, TFDP2, TM7SF3, TRIM37, TUFM, UBE2L3, UBL7, UBXN2A, YEATS2, ZNF683
Column: 13059_2019_1651_MOESM4_ESM.xlsx-NK_Hyp-Gene
Caption: located in a putative RNA stem-loop structure in exons or UTRs [27] (Additional file **4**)  Table S3. C>U RNA editing events after the third filter (stem-loop). These events are located at the 3′-end of loops in putative stem-loop structures within exons or UTRs. (XLSX 59 kb)

Genes (5): ANKRD36C, GOLGA8B, GTF2H2, NPIPA1, SMG1
Column: 13059_2019_1651_MOESM4_ESM.xlsx-NK_Norm-Gene

Genes (36): APC, BRWD3, C2CD5, CCT5, CHMP4B, CNOT9, EIF3I, FAM89B, FLNA, GOLGA5, HSD17B10, LIMK1, LNPK, MAPK1, MBNL1, MORC2, MRPS27, NAB1, NSUN5, NUP62, PIGK, PNRC1, PSIP1, PSME1, RFX7, RNPS1, SBF2, SF3A1, SKP1, SLC25A5, TCF20, TM7SF3, TRIM37, TUFM, UBE2L3, YEATS2
Column: 13059_2019_1651_MOESM5_ESM.xlsx-NK_Hyp-Gene
Caption: likely to have − 1 T or C (chi-squared, df = 1, p = 0.00000**5**)  Table S4. C>U RNA editing events shared between NK cells and 293T/APOBEC3G overexpression system. (XLSX 22 kb)

Genes (218): ACTG1, ADGRE5, AEBP2, AGAP4, AKT3, ALAD, AMBRA1, ANKRD36B, ANKRD36C, APC, ARB2A, ARL6IP4, ASAH1, AZIN1, BCL9L, BIN2, BMS1, BRWD3, BTN3A2, C12orf57, C2CD5, C5orf34, CA11, CCL4L2, CCT5, CD6, CDC34, CERS4, CHMP4B, CNOT9, COG3, COPA, CSTB, CTAGE15, CTDP1, CYBA, DCTN2, DDAH2, DDT, DENND1A, DGKA, DGKZ, DHFR2, DLGAP4, DNAJA3, DNM2, EIF2B5, EIF3I, EPB41, FAM185A, FAM89B, FBL, FCGBP, FLNA, FLNB, FRG1, FTO, GALK2, GALNT1, GAS7, GK5, GOLGA5, GOLGA8A, GOLGA8B, GOLGA8J, GOLGA8N, GOLGA8R, GOLGA8T, GON4L, GPBP1, GPI, GTF2H2, GTF2IRD2B, H3C13, HADHA, HELB, HERC2, HFE, HIVEP2, HLA-C, HLA-DPB1, HSD17B10, HSPA1A, HSPA1B, INO80D, ITK, KANSL1, KDM8, KIAA2013, KIR3DL1, LETMD1, LIM2, LIMK1, LNPK, LRRC37A, MAPK1, MBD5, MBNL1, MED13L, MIGA1, MORC2, MRPS27, MYO1F, MZT2A, MZT2B, NAB1, NAMPT, NBPF1, NBPF10, NBPF12, NBPF8, NBPF9, NCOR2, NPIPA1, NPIPA5, NPIPB3, NPIPB4, NPIPB5, NSF, NSMF, NSUN5, NUP62, NUTM2A, NUTM2B, PABPC4, PARG, PARP10, PDCD7, PHB2, PHF19, PIGK, PKD1, PLEKHM1, PNRC1, POLR2J3, POM121, POM121C, POMZP3, PPP2R5A, PRAF2, PRPF3, PSIP1, PSMB10, PSMC4, PSME1, QPCTL, RAP1B, RASA3, RBM39, RERE, REXO4, RFX7, RGPD3, RHOT1, RIPOR2, RNF213, RNPS1, RPL10A, RPL18A, RPL23A, RPS16, RPS17, RPS2, RPS25, RSL24D1, RUMY4, RWDD1, RXRB, S100A4, SAMD9, SBF2, SF3A1, SFMBT2, SKP1, SLC25A5, SMG1, SMN1, SNX25, SON, SP140L, SPDYE1, SPDYE6, SPDYE8, SPIDR, SRGAP2C, STAT3, STAT5A, SYNE2, TCF20, TCIRG1, TEP1, TFDP2, THEMIS2, TIMM23, TM7SF3, TRIM37, TTC3, TUBGCP2, TUFM, UBA1, UBE2L3, UBL7, UBXN2A, UBXN4, WDR44, WDR47, YEATS2, ZDHHC3, ZNF160, ZNF253, ZNF394, ZNF397, ZNF480, ZNF595, ZNF683, ZNF701, ZNG1A, ZNG1B
Column: 13059_2019_1651_MOESM3_ESM.xlsx-NK_Hyp-Gene
Caption: To directly examine our hypothesis that hypoxia induces A**3**  Table S2. C>U RNA editing events after the second filter (− 1 C or T). These events have C or T at − 1 nucleotide position. (XLSX 222 kb)

Genes (12): APOBEC3C, APOBEC3F, APOBEC3G, EIF3I, FAM89B, GOLGA5, HSD17B10, RFX7, RPL10A, RPS2, TM7SF3, TUFM
Column: 13059_2019_1651_MOESM10_ESM.xlsx-Sheet1-List_of_primers
Caption: for PCR were obtained from Integrated DNA Technologies and are noted in Additional file **10**  Table S9. Oligonucleotide primer sequences used for PCR amplification and Sanger sequencing. (XLSX 10 kb)

Paper: PMC6383285
